Gene lists read by software from the paper's tables and supplementary files (Rummagene). Names were converted to human gene symbols, whatever the organism studied; row order is not kept.

Genes (27): ELP1 IKBKB IKBKE IKBKG IL6 IL6R IL6ST JAK1 JAK2 JAK3 NFKB1 NFKB2 REL RELA RELB SOCS1 SOCS2 SOCS4 SOCS5 STAT1 STAT2 STAT3 STAT4 STAT5A STAT5B STAT6 TNF
Column: mmc3.csv--treatment; mmc2.csv--treatment
Caption: Supplementary material

Paper: PMC7904450
